Paper: PMC5671944
Source: Rummagene, which extracts columns of genes from supplementary tables. Genes are given as human symbols even where the study used another organism, and not in the table's order.

Column: onc2017288x3.docx-0-Antibodies
Caption: Click here for additional data file
Genes (7): FOXO3 CDKN1B SESN3 GAPDH PMAIP1 TP53 BCL2L11

Column: onc2017288x3.docx-2-Gene
Caption: Click here for additional data file
Genes (5): BCL2L11 BIRC5 PMAIP1 SESN3 GAPDH
